Gene lists read by software from the paper's tables and supplementary files (Rummagene). Names were converted to human gene symbols, whatever the organism studied; row order is not kept.

Genes (5): GCGR, PPBP, RBP4, SEMA6B, VGF
Column: fgene-12-744304.nxml--Gene_ID
Caption: GCGR were selected as being significantly associated with THCA patients’ prognosis in this step (**Table 1**)  Cox regression analysis for screening of IRDEGs influencing the THCA patients’ prognosisHR (95%CI)PPBPRBP4SEMA6BVGFGCGR

Paper: PMC8718762
